Source: Rummagene, which extracts columns of genes from supplementary tables. Genes are given as human symbols even where the study used another organism, and not in the table's order.

Genes (1080): ABCB1, ABCC1, ABHD17A, ABHD2, ABHD3, ABI1, ABRACL, ACSL4, ACTB, ACTG1, ACTN4, ACTR3, ADAM10, ADD1, ADGRE5, ADK, AFF1, AFTPH, AGFG1, AGPAT4, AHI1, AHNAK, AHSA1, AKAP13, AKNA, AKT3, ALG13, ALOX5AP, ANK3, ANKH, ANKRD10, ANKRD12, ANKRD17, ANKRD28, ANKRD44, ANTXR2, ANXA5, AOAH, APBB1IP, APLP2, APMAP, APOBEC3G, APOL6, APRT, ARAP2, ARF6, ARFGAP3, ARHGAP15, ARHGAP26, ARHGAP5, ARHGAP9, ARHGEF3, ARID1B, ARID2, ARID4B, ARID5A, ARID5B, ARIH1, ARL15, ARPC2, ARPC5, ARPC5L, ARPP19, ARRDC3, ASH1L, ASXL1, ASXL2, ATAD2B, ATF6, ATM, ATP13A3, ATP1B3, ATP2A2, ATP2B1, ATP2C1, ATP8A1, ATP8B4, ATP9B, ATXN2, ATXN7L1, AUTS2, AZIN1, B4GALT1, BABAM2, BACH1, BACH2, BANP, BATF, BAZ1A, BBLN, BCAS2, BCAS3, BCL11B, BCL2, BHLHE40, BICDL1, BICRAL, BIN2, BIRC3, BLTP1, BMAL1, BMPR2, BORCS5, BRD2, BST2, BTAF1, BTBD9, BTG3, BZW1, C12orf75, C1orf21, C9orf78, CACYBP, CALM1, CALM3, CAMK1D, CAMK2D, CAMK4, CANX, CAPN2, CAPN7, CAPZA2, CARD11, CARD16, CASK, CASP8, CAST, CCDC66, CCDC85B, CCDC91, CCL4, CCL5, CCM2, CCND2, CCND3, CCNH, CCSER2, CD2, CD226, CD247, CD27, CD28, CD300A, CD38, CD3D, CD3E, CD3G, CD4, CD44, CD48, CD52, CD55, CD6, CD63, CD69, CD7, CD81, CD8A, CD8B, CD99, CDC14A, CDC42, CDC42SE1, CDC42SE2, CDKAL1, CDR2, CDYL, CELF2, CENPC, CEP85L, CERK, CFL1, CHD1, CHD2, CHD9, CHORDC1, CHST11, CHST12, CIB1, CLEC2B, CLIC1, CLIC3, CLIP1, CLK1, CMC1, CMIP, CMPK1, CMSS1, CMTM6, CMTM7, CNIH1, CNN2, CNOT2, CNOT6L, CNST, COP1, CORO1B, COTL1, COX17, COX20, CPD, CRBN, CREBRF, CREM, CRLF3, CRY1, CRYBG1, CSGALNACT2, CSNK1A1, CSNK1G3, CST7, CTBP2, CTLA4, CTNNB1, CTSD, CTSW, CUL1, CUL3, CUTA, CUX1, CXCR4, CYBA, CYLD, CYP20A1, CYRIB, CYTH1, CYTIP, DBI, DCP2, DDHD1, DDIT4, DDX21, DEK, DENND1B, DENND4A, DGKD, DHRS7, DIP2B, DLG1, DNAJB6, DNAJC3, DNAJC5, DOCK10, DOCK11, DOCK9, DOK2, DPYD, DSTN, DUSP16, DUSP4, DYM, DYRK1A, EEF1A1, EEF1B2, EFHD2, EHMT1, EIF3J, EIF4E, EIF4G3, EIF4H, EIF5A, ELF1, ELF2, ELK3, ELL2, ELOVL5, EMB, EML4, EMP3, EPB41, EPC1, EPSTI1, ERBIN, ERC1, ERICH1, ERO1B, ERP29, ESYT2, ETS1, ETV6, EVL, EXOC4, EXOC6B, EXT1, EZH2, EZR, FAAH2, FABP5, FAM107B, FAM117A, FAS, FAU, FBXL17, FBXO11, FBXO34, FCER1G, FCGR3A, FCHSD2, FCMR, FGFBP2, FILIP1L, FKBP5, FLI1, FLNA, FMNL1, FNDC3A, FNDC3B, FOSL2, FOXN3, FOXO1, FOXO3, FOXP1, FOXP3, FTH1, FTO, FUS, FUT8, FYN, GABARAPL1, GADD45A, GADD45B, GALM, GALNT11, GALNT2, GARRE1, GAS7, GATA3, GATAD2A, GBF1, GBP2, GBP5, GCLM, GFOD1, GGA2, GIGYF2, GIMAP4, GIMAP7, GK, GK5, GLCCI1, GLG1, GLRX, GLS, GLUD1, GMDS, GNA13, GNAQ, GNLY, GNPTAB, GPBP1, GPCPD1, GPHN, GPR183, GPR65, GPRIN3, GPSM3, GRAP2, GRK5, GSE1, GSPT1, GSTK1, GSTP1, GUK1, GZMA, GZMB, GZMH, GZMK, GZMM, H2AZ2, HAVCR2, HBP1, HBS1L, HCST, HDAC4, HECA, HELZ, HERC1, HERPUD1, HERPUD2, HIBCH, HIGD2A, HIPK2, HIVEP1, HIVEP2, HLA-DPB1, HLA-DRA, HLA-DRB1, HMGB2, HMGN3, HNRNPLL, HNRNPUL1, HOOK3, HOPX, HSP90AA1, HSP90B1, HSPA4, HSPA5, HSPB1, HSPD1, HSPH1, HUWE1, ICAM3, ICOS, ID2, IER2, IFI6, IFITM2, IGF2R, IKZF1, IKZF2, IKZF3, IL21R, IL2RA, IL2RB, IL32, IL4R, IL6ST, IL7R, ILRUN, INPP4B, INPP5D, IP6K1, IPCEF1, IQGAP1, IQGAP2, IRAG2, IRF1, ISG15, ISG20, ITFG1, ITGA4, ITGAE, ITGAL, ITGB2, ITK, ITPKB, IVNS1ABP, JAK1, JARID2, JAZF1, JMJD1C, JMY, JUN, JUND, KAT2B, KAT6A, KAT6B, KCTD20, KDM4C, KDM5B, KDM6A, KDM6B, KDM7A, KIF21A, KIF5B, KLF12, KLF2, KLF6, KLHL24, KLRB1, KLRC1, KLRD1, KLRF1, KMT2A, KRAS, LARP4B, LASP1, LAT2, LBH, LBR, LCP1, LDHA, LDHB, LDLRAD4, LEPROTL1, LGALS1, LGALS3, LIMA1, LIMS1, LITAF, LMBR1, LMBRD1, LMNA, LNPEP, LPP, LRCH1, LRCH3, LRIG1, LRRFIP2, LSP1, LTB, LUZP1, LYAR, LYN, MACF1, MAF, MALT1, MAML2, MAP2K1, MAP2K3, MAP3K1, MAP3K5, MAP3K8, MAP4K4, MAPK1, MAPK1IP1L, MAPK8, MAPRE2, MAST4, MBD5, MBNL1, MBP, MCTP2, MCU, MCUB, MDFIC, METRNL, MFHAS1, MGAT5, MIA3, MIB1, MIDN, MKLN1, MLLT3, MOB1A, MORC3, MPP7, MPZL3, MRPL1, MRPL18, MRPS6, MRTFA, MSI2, MT-CO2, MT-CO3, MT-ND4L, MT2A, MXD1, MYCBP2, MYL12A, MYL12B, MYO1F, MYO5A, MYO9B, MZT2A, MZT2B, NAA15, NAA16, NAA50, NABP1, NACA, NAMPT, NBDY, NCALD, NCAM1, NCK2, NCOA2, NCOA3, NDFIP1, NDUFC1, NDUFV2, NEDD9, NEK1, NEK7, NFAT5, NFATC2, NFATC3, NFE2L2, NFKB1, NFKBIA, NHERF1, NIBAN1, NIN, NKG7, NOL4L, NOP58, NPAT, NPC1, NR3C1, NR4A2, NSA2, NSD3, NSMCE2, NT5C3A, NUCLEOLIN, NUDC, NUMA1, NUMB, NUP58, NUP98, OASL, OCIAD2, ODF2L, OGDH, ORAI1, OSBPL3, OSBPL8, OSTF1, OXSR1, P2RY10, P2RY8, PACS1, PAG1, PAK2, PAXX, PBX4, PBXIP1, PCED1B, PCGF5, PCNX1, PCNX4, PCSK7, PDE3B, PDE4B, PDE4D, PDIA3, PELI1, PFKFB3, PFN1, PGAM1, PGAP1, PHACTR2, PHF20, PHF20L1, PHF21A, PHKB, PHLPP1, PHTF2, PHYKPL, PIK3AP1, PIK3CD, PIK3IP1, PIM1, PIP4K2A, PITPNC1, PKIA, PKM, PLAAT4, PLAC8, PLCB1, PLCG2, PLCL1, PLCL2, PLEK, PLEKHA2, PLEKHB2, PLP2, PMAIP1, POU2F2, PPA1, PPIL4, PPM1B, PPM1G, PPP1CB, PPP1R14B, PPP1R2, PPP2R2A, PPP2R5C, PPP3CA, PPP3CC, PPP6R3, PRDM1, PRDM2, PRDX1, PRDX2, PRDX5, PRDX6, PRELID1, PREX1, PRF1, PRKACB, PRKAR1A, PRKCA, PRKCQ, PRKX, PRMT2, PRR5L, PSEN1, PSMD14, PSPC1, PTGER4, PTGES3, PTK2B, PTMA, PTPN1, PTPN12, PTPN2, PTPN4, PTPN7, PTPRE, PUM1, PYHIN1, QKI, QTMAN, RAB11A, RAB11FIP1, RAB27A, RAB3GAP1, RAB5A, RAB7A, RAB8B, RABAC1, RABGAP1, RABGAP1L, RAC2, RACK1, RAD51B, RALBP1, RANBP9, RAP1A, RAP1B, RAP1GDS1, RAP2B, RASA1, RASAL3, RASGRP1, RASSF3, RASSF5, RBL2, RCAN3, RCOR1, RDX, REL, RELB, RERE, RESF1, REST, REV3L, RFTN1, RFX3, RGCC, RGS1, RGS10, RGS2, RHOB, RHOG, RHOH, RICTOR, RILPL2, RIN3, RIPOR2, RLF, RNF111, RNF115, RNF145, RNF19A, RNF4, RORA, RPL10, RPL10A, RPL11, RPL12, RPL13, RPL14, RPL18, RPL18A, RPL19, RPL21, RPL23A, RPL24, RPL26, RPL27, RPL27A, RPL28, RPL29, RPL3, RPL30, RPL31, RPL32, RPL34, RPL35, RPL35A, RPL36, RPL36A, RPL37, RPL38, RPL39, RPL4, RPL41, RPL5, RPL6, RPL7, RPL7A, RPL9, RPLP0, RPLP1, RPLP2, RPS10, RPS12, RPS13, RPS14, RPS15, RPS15A, RPS16, RPS18, RPS19, RPS20, RPS21, RPS23, RPS24, RPS25, RPS26, RPS27, RPS27A, RPS28, RPS29, RPS3, RPS3A, RPS4X, RPS4Y1, RPS5, RPS6, RPS6KA3, RPS6KA5, RPS6KB1, RPS7, RPS8, RPS9, RPSA, RRAS2, RRBP1, RSBN1, RSL1D1, RTKN2, RUNX2, RUNX3, RWDD1, RYBP, S100A10, SACM1L, SAMD3, SAMHD1, SAMSN1, SAR1A, SARAF, SAT1, SCLT1, SCML4, SEC14L1, SELL, SEPTIN6, SEPTIN7, SERINC5, SERPINB1, SERPINB9, SESN3, SET, SFMBT2, SGMS1, SH2D1A, SH2D1B, SH2D2A, SH3BGRL, SH3BGRL3, SH3GLB1, SH3KBP1, SIK3, SIPA1L1, SIVA1, SKAP1, SKIL, SLA, SLA2, SLAMF1, SLC12A6, SLC15A4, SLC25A6, SLC39A10, SLC5A3, SLC7A5, SLCO3A1, SLFN12L, SLK, SMAD3, SMAP2, SMC4, SMC5, SMCHD1, SMURF2, SMYD3, SNRPD2, SNX25, SNX9, SOD1, SOD2, SORL1, SOS2, SPAG9, SPATS2L, SPCS3, SPG11, SPN, SPOCK2, SPPL3, SPTBN1, SQSTM1, SREBF2, SRGN, SRPK1, SRPK2, SRSF7, SS18L2, SSB, SSBP3, SSH1, ST3GAL1, ST8SIA4, STAM, STARD3NL, STAT3, STAT5A, STIM1, STIP1, STK17B, STK24, STK26, STK39, STK4, STMN1, STOM, STRN3, STT3B, SUN2, SUSD6, SYAP1, SYNE1, SYNE2, SYTL2, TAB2, TACC1, TAF7, TANK, TAPBP, TBC1D15, TBC1D2B, TBC1D4, TBC1D5, TBCD, TBK1, TC2N, TCF12, TCF20, TCF7, TES, TET2, TFDP2, TFRC, TGFB1, TGFBR3, THADA, THEMIS, THUMPD1, TIAM1, TIGIT, TIPARP, TLE4, TLK1, TLN1, TMA7, TMEM131L, TMEM156, TMEM181, TMEM245, TNFAIP8, TNFRSF18, TNFRSF1B, TNFRSF4, TNIK, TNIP1, TNKS, TNPO3, TNRC6A, TNRC6C, TOB1, TOMM7, TOP1, TOR1AIP1, TP53BP2, TPM4, TPT1, TRA2A, TRAF1, TRAF3, TRAF3IP3, TRAM1, TRANK1, TRAPPC9, TRAT1, TRIM14, TRIM44, TRIP12, TRIR, TRPS1, TSC22D3, TSHZ2, TSPAN14, TSPAN5, TSPYL2, TTC19, TTC39C, TTN, TUBA1A, TUBA4A, TULP4, TUT7, TXK, TXNIP, TYMP, TYROBP, UBA52, UBA6, UBAC2, UBAP1, UBAP2, UBB, UBE2B, UBE2D3, UBE2H, UBE2K, UBE2R2, UBE2S, UBL3, UBQLN1, UBR1, UBR5, UCP2, UGP2, UHRF2, UPP1, USP10, USP12, USP15, USP24, USP3, USP34, USP47, USP48, UTRN, UTY, UXS1, VAMP2, VAV3, VMP1, VOPP1, VPS13D, VPS36, VPS37B, VPS54, VTI1A, WDR7, WDR82, WSB1, WWP1, XBP1, XCL2, XPO6, XYLT1, YARS1, YES1, YWHAB, YWHAE, ZBTB20, ZBTB38, ZBTB7A, ZC3H12D, ZC3H7A, ZC3HAV1, ZCCHC7, ZDHHC20, ZEB1, ZEB2, ZFAND5, ZFYVE28, ZHX2, ZMYM2, ZNF267, ZNF292, ZNF331, ZNF831, ZNRF2
Column: mmc8.xlsx-sheet_1-Table_S11_Differentially_expressed_genes_of_T_cells_subpopulations_from_public_scRNA-seq_cohort_Related_to_Figure_4

Paper: PMC13130694
